Paper: PMC4117444
Gene lists read by software from the paper's tables and supplementary files (Rummagene). Names were converted to human gene symbols, whatever the organism studied; row order is not kept.

Column: pgen.1004494.s009.xlsx-TableS3-Unnamed_5
Caption: frequencies between 0.1 and 1% up to 100 generations after a bottleneck (Fig. S4). **Table S3**  Allele frequencies of variants discovered from the FinDis database.(XLSX)  Click here for additional data file
Genes (30): AGA, AIRE, B9D1, BCS1L, CC2D2A, CLN3, CLN5, CLN8, CLRN1, CSTB, CUBN, FSHR, GLDC, GLE1, HYLS1, KERA, LCT, MKS1, NPHS1, OAT, POMGNT1, PPT1, RPGRIP1L, SLC17A5, SLC26A2, SLC26A3, SLC7A7, TMEM67, TRIM37, VPS13B

Column: pgen.1004494.s010.xlsx-TableS4-Unnamed_6
Caption: in Finns based on their ability to multiplex in four Sequenom MALDI-TOF genotyping pools (**Table S4**)  Final list of variants from Sequenom genotyping in 36,262 Finns. The cohorts used in this study are from FINRISK 1992, FINRISK 1997, FINRISK 2002, FINRISK 2007, Health 2000 and Young Finns studies (83 variants + 3 composite variants).(XLSX)  Click here for additional data file
Genes (80): A4GNT, ABCB5, AGMO, AKNAD1, ARHGEF37, ATP10B, ATP2C2, C1orf56, CALHM2, CCDC78, CCL26, CDKL2, CFAP100, CFHR2, CLCN1, CLDN20, CLYBL, COL9A2, CRISP1, DNAH7, DNAJB7, DPYD, DUOX2, EFCAB3, EFCAB5, ELMO3, EPPK1, FANCM, FCHSD1, FGL1, FUT2, GBP5, GCA, GCNT3, GPLD1, GPR151, HERC6, HTR2B, HTRA4, IFNA5, IFNE, LGALS8, LIPK, LPA, MRO, MS4A2, MSS51, MYCT1, NDUFA5, NLRP13, OBSCN, P4HA3, PADI1, PCDHA3, PDE11A, PHKB, PLCB2, PNPLA7, POM121L12, PRPH, PRPS1L1, PTCHD3, RBM48, RIPOR3, SELP, SERPINA10, SERPINA12, SLC17A4, SLFNL1, SOHLH1, SPATS2, SPHK2, TBPL2, TSFM, WDR27, ZMYM5, ZNF544, ZNF571, ZNF763, ZNF772
